Paper: PMC3252252
Source: Rummagene, which extracts columns of genes from supplementary tables. Genes are given as human symbols even where the study used another organism, and not in the table's order.

Column: 1471-2350-12-158-S5.DOCX-0-Gene
Caption: None of the **5**  Additional File 5Table S5: Early Life Endotoxin exposure and total IgE in early childhood: Effect of modification by genetic polymorphisms in the endotoxin TLR signaling pathway  Click here for file
Genes (9): ACAA1, CD80, DEFB1, IFNG, IRAK2, LY96, NOD2, STAT4, TGFB1

Column: 1471-2350-12-158.nxml--Gene
Caption: and the SNP of interest. Of the 7 SNPs tested in logistic regression models, rs156**2**  Early life endotoxin exposure and asthma by age 6: Effect modification by genetic polymorphisms in the endotoxin/TLR signaling pathway† (P values for interaction term shown)*ACAA1 (near MYD88)LY96DEFB1IFNGCARD15TGFB1
Genes (5): DEFB1, IFNG, LY96, NOD2, TGFB1
